Paper: PMC6557761
Gene lists read by software from the paper's tables and supplementary files (Rummagene). Names were converted to human gene symbols, whatever the organism studied; row order is not kept.

Column: mmc6.xlsx-Table_S6-fbxl_genes
Caption: were correctly recalled, whereas only 13 among the 39 cases were predicted by UbiBrowser (**Table S6**)  Table S6. Prediction Results on the Reported ESIs for FBXL Family by Our Model, the PAC Method, and UbiBrowser, Related to Figure 5
Genes (14): FBXL5, FBXL15, FBXL3, FBXL17, FBXL12, FBXL14, FBXL4, FBXL7, FBXL19, KDM2B, FBXL18, FBXL22, SKP2, FBXL2

Column: mmc6.xlsx-Table_S6-sub_genes
Genes (81): SUFU, SMURF2, ESR1, PHB1, DCTN1, ALDH3A1, XRCC5, CRY1, CTNNB1, BACH1, AURKA, NLRP3, RAG2, RHOA, CCND1, RASSF1, NBN, AURKB, ACTN2, CDK9, AKT1, PIK3R2, CDKN1A, E2F1, FGD1, ING3, SMAD4, ORC1, H2AC20, KDM4A, SPDYA, CCNE1, MYC, FOS, RND3, CAMK1, FOXO1, IL33R, BTRC, SMURF1, BTG2, BIRC5, CCND3, PSMD9, TAL1, TOB1, CDKN1C, IREB2, ELF4, RAC1, ABL1, TCF3, PCYT1A, RBL2, CDKN1B, MYBL2, SNAI1, CCND2, APP, BRCA2, NFKBIE, TWIST1, FOXO3, SNAI2, DUSP1, CRY2, RB1, CCNA2, WWP2, CDH1, SIRT3, CDT1, BRCA1, DUSP6, FLNC, MEFV, USP18, JAK3, NFKBIA, FBXL7, KMT2A

Column: mmc7.xlsx-Table_S7-name
Caption: model. To investigate whether cancer hallmark proteins might be ubiquitinated by certain E3s (see **Table S7**)  Table S7. Information About All Collected E3s, Related to Figure 7
Genes (543): CHFR, FBXL5, ZNRF3, CIAO1, DYRK2, FBXL20, FBXO39, RNF213, NEURL1B, TRIM51, FEM1B, RNF138, ZC3HC1, DCAF10, ERCC8, AIRE, MID1, FBXO24, TRIM23, WDR12, CDC23, FBXO9, UBE4A, WDR5B, ARIH1, CBLL1, PELI1, ZFP91, RNF113B, ANAPC10, UBE3C, TNFAIP3, TRIM40, RNF40, RANBP2, FBXL6, TRIM4, CUL3, TRIM71, TRIM62, FBXO33, CDCA3, HERC6, UBE2E3, RNF41, KATNB1, IRAK4, TLE3, SPSB4, PEX10, RNF144A, IRF2BP1, UHRF1, AMBRA1, TRIM17, RACK1, BRWD1, RNF19A, FBXO42, MKRN2, HECTD3, COP1, RHOBTB3, TLE2, FBXL12, FBXW10, FBXO36, NOSIP, RABGEF1, MGRN1, LRRC41, FBXO4, UBOX5, ZBTB18, FBXO31, RNF103, RNF182, CNOT4, PRPF19, FBXL14, DCAF12, STC1, FBXO2, UBR2, BCL6B, RNF121, HERC3, TRIM3, RFWD3, UCHL1, CRBN, ATG16L1, FBXO27, LRR1, TRIM59, RNF139, FBXO40, TRIM5, PIAS1, SIAH3, RHOBTB2, UBAC1, PELI3, RNF216, MYLIP, TRIM65, RNF186, RBBP6, STUB1, ASB3, UBE3B, HERC4, ANAPC11, TRIM39, DDB2, G2E3, PDE4D, DCAF16, RNF6, RAD18, FBXO10, RBBP4, KBTBD13, CORO7, FBXL8, NEDD4L, FBXO41, SPSB1, CBLB, FBXL18, CBX4, TRIM43, VHL, RNF187, TRAF3IP2, CADPS2, DCAF15, FBXO22, MYC, TBL1XR1, NSMCE1, DET1, UBE3A, LNX1, AHR, SNRNP40, MYCBP2, DCAF1, TRIML1, SOCS4, RLIM, ZNRF2, NLE1, CUL7, MALT1, FBXO11, LTN1, SPSB2, RFFL, BIRC2, RNF8, RBX1, ASB8, MIB1, KLHL17, PJA2, RNF122, RNF113A, LRSAM1, KCTD5, ASB11, KLHL42, RNF26, RNF167, PEX2, TRIM31, AURKA, WDR76, DTX2, FBXO30, TRAF5, DCUN1D3, CREBBP, WWP2, FBXW4, RNF181, FBXO7, ANAPC5, RWDD3, TRIM35, FUS, ASB7, RNF125, DZIP3, ASB15, FBXW7, MIB2, TRPC4AP, KLHL7, FBXO17, DCAF13, FBXO3, CCNB1IP1, CBLC, CUL9, TRIM25, UBE4B, RC3H1, RNF4, CUL4A, TTC3, GNB2, TRIM50, TRIML2, CISH, PCGF2, XIAP, HOXB4, ZNRF4, DCAF17, DCAF6, KLHL2, FBH1, UBR1, PWP1, SIAH2, SIAH1, RNF25, TRAF2, TRIM45, KEAP1, HECW1, DTX3, RCHY1, TNFAIP1, FBXO8, DCAF4, RNF123, BRCA1, RNF43, RNF133, TRIM73, PIAS4, TRIM6, GRWD1, NEURL4, FZR1, CDC34, PIAS3, PPARA, CUL4B, KCMF1, FBXW9, TRIM9, PDLIM2, DCAF8, DCAF7, ASB2, SH3RF2, ANAPC1, ING4, DTX3L, EP300, TRIM63, TOM1, TRAF4, FBXL13, TRAF6, CDC26, PAXIP1, HERC2, SOCS1, RNF14, BIRC3, KLHL12, ASB4, BMI1, RASD2, ASB1, ARNT, FBXW5, UBR7, RNF34, WDR26, ASB6, RNF168, TRIM37, KLHL22, FANCL, PRC1, TRAF1, RNF2, CCNF, PML, CDC27, CDC16, FBXW2, WDR5, MAP3K1, FBXO15, TRIM68, RNF144B, FBXW12, TRIM11, ELOB, FBXO46, SMURF1, DCUN1D1, TRIM47, PAFAH1B1, RNF185, TRIM24, LHX1, MSL2, TMF1, TOPORS, SMURF2, NEDD4, RNF114, TRAF3, KCTD6, RMND5B, ZMIZ1, RFPL4A, TRIM74, NUP43, FBXO44, FBXO47, MAGEA6, SKIC8, NACC1, WDR53, E4F1, FBXO16, MEX3B, IRF2BPL, RNF38, RNF20, VPS41, SPOP, RNF128, SIVA1, RBBP7, RING1, VPS18, ZMIZ2, ZSWIM2, HDAC4, KCTD13, FBXO6, ELOC, TRIM21, RNF217, KLHL13, RNF135, KLHL8, RNF150, FBXO5, CUL2, UNKL, UHRF2, DTX4, LITAF, TBL1X, KCTD21, SH3RF1, HERC1, PELI2, BTRC, TRIM28, CBL, EED, RHOBTB1, NEURL1, WDR82, KLHL20, WWP1, FBXL4, MID2, DDB1, RCBTB1, RBCK1, TRIP12, FBXO21, RNF11, NSMCE2, WDTC1, TRIM69, MUL1, FBXO45, MED8, TRIM54, TRIM46, RNF5, MKRN1, CDC20, TRIM33, UBE3D, C10orf90, NFX1, MEX3C, SOCS2, TRIM27, F12, BIRC7, DTX1, KLHL9, HACE1, PCGF1, TRIM15, HECW2, RNF152, FBXO34, DCAF5, FBXL17, BIRC6, KLHL11, PJA1, RNF220, RNF126, SOCS3, SOCS6, RNFT1, FBXO43, RICTOR, PPARG, MDM4, KLHL21, ASB9, CUL1, BFAR, GAN, KLHL3, TRIM34, TRAIP, FBXL3, TRIM58, RNF115, TRIM13, UBR3, NAT10, RNF146, RNF24, SHPRH, UFL1, ABTB1, TRAF7, FBXO32, SART1, TRIM41, TRIM56, FBXO38, TLE1, KLHL41, FBXL7, ARIH2, FBXL22, PDZRN3, HLTF, NEURL2, KAT2B, HECTD2, KCTD11, RNF111, FBXL2, FBXL19, CBLL2, PIAS2, KDM2B, FBXL15, AREL1, RNF31, BARD1, HERC5, KDM2A, CUL5, UBR4, SOCS7, FBXW8, HECTD1, TRIM2, AMFR, RNF170, FBXO25, HUWE1, SH3RF3, TRIM26, SOCS5, SKP2, POC1B, FBXO28, PHIP, FBXW11, FBXL16, LNX2, KCTD17, ANAPC4, TRIM32, ITCH, RBBP5, IRAK1, SMU1, ANAPC2, KLHL10, PPIL2, SYVN1, RNF169, RAG1, RAB40C, TRIM8, ANAPC7, RNF180, ASB12, ANAPC13, WSB2, RNF19B, PRKN, RNF149, UBR5, PEX12, OSTM1, DCAF11, RNF13, HECTD4, BRAP, TRIM49, TRIM36, ZNRF1, RNF7, FAF2, WDR59, DTL, RNF130, MKRN3, FBXO48, TRIM22, NEURL3, NHLRC1, WSB1, MNAT1, TRIM38, DCUN1D2, MDM2

Column: mmc5.xlsx-Table_S4-e3_genes
Caption: Table S2, non-ESI PPIs (“Other PPIs,” Table S3), and pairwise E3-indirect regulatory proteins (“E3-Indirect,” **Table S4**)  Table S4. 10,000 Cases of E3-Indirect Regulatory Protein, Related to Figure 1
Genes (488): UBR5, RCBTB1, NSMCE2, UBE4B, TRIM41, FBXW7, SMURF1, MGRN1, DTX3L, PML, PJA2, RANBP2, CDC16, FBXO24, RMND5B, DTX2, WSB1, KCTD11, CBX4, RNF216, WDR82, UHRF1, FBXL6, SHPRH, KCTD5, KLHL21, FEM1B, EED, FBXO30, GAN, TRIM6, IRAK4, WDR5, HERC5, UBE4A, TRIM43, FBXO45, UBR1, FBXO22, RNF103, PHIP, RHOBTB2, TRIM8, TBL1X, ABTB1, RNF19A, DDB1, MDM4, MUL1, RFFL, FZR1, CRBN, DCAF5, RNF5, TRIM59, TNFAIP3, FBXO9, VPS18, SPSB1, SPOP, TRIM39, PRPF19, MED8, SIAH2, CDC23, ZC3HC1, RBBP5, AMFR, ARIH2, ARNT, CIAO1, TRIM15, ANAPC1, BARD1, DCAF10, ASB12, WDR26, TRIM4, TRIM17, RNF126, SIAH1, TRIM74, UHRF2, UBR3, MALT1, RFWD3, RBBP4, FANCL, IRF2BP1, AIRE, TRIM54, TRIM50, RBCK1, SKIC8, TBL1XR1, ERCC8, FBXO42, FBXO7, NEURL4, PAFAH1B1, EP300, PIAS4, KATNB1, FBXO4, MKRN1, TRIM2, KCTD6, DTX3, FBXL19, KLHL12, FBXO8, RNF7, TRIM9, IRAK1, CDC27, SOCS6, TMF1, RNF34, ANAPC7, ANAPC5, RHOBTB3, CORO7, RASD2, TRIML1, PPIL2, NHLRC1, RNF128, RNF111, FBXW9, RNF152, RNF43, PEX2, WDTC1, FBXO28, RNF181, FBXO27, RNF26, RBBP7, DZIP3, KDM2A, NUP43, ZNRF4, SOCS3, TRIM71, RABGEF1, RNF185, ASB8, TRAF5, NACC1, RNF24, RNF122, PDLIM2, TLE2, CUL1, KCMF1, CCNF, ATG16L1, MID1, NLE1, RNF19B, RNF2, RNF150, MAP3K1, MIB1, MKRN3, DTL, PRC1, ASB1, FBXL5, FBXO11, COP1, RNF121, FBXL22, PEX12, FBXO17, HECTD3, CBLB, WDR76, TRIM27, UBAC1, RNF41, RING1, ZNRF1, RC3H1, RNF125, FBXO21, MYCBP2, BIRC2, HERC6, AMBRA1, RNF167, ZMIZ2, FBXO5, BMI1, DCAF4, FBXW2, RAB40C, FBXL15, MKRN2, WDR12, FBXW4, RNF6, MDM2, RICTOR, KEAP1, DCAF1, WWP1, UBR4, FBXO40, TRIML2, RNF113A, HERC4, RNF130, TRPC4AP, DCAF11, DCUN1D3, RWDD3, KAT2B, TRIM26, RNF169, SH3RF3, SOCS4, LITAF, AURKA, BCL6B, TRIM11, RNF139, TRIM40, HOXB4, TRIM32, FBXO32, E4F1, RNF11, UBR2, RNF144B, RNF31, RNF14, MIB2, PELI3, HECW1, FBXO10, CBLC, TRIM69, RNF138, NOSIP, DCAF7, TRIM31, BIRC7, TLE1, PRKN, RNF182, TRIM38, DTX1, TRIM23, RAD18, RAG1, NEDD4L, FBXL14, TRAF2, TRAIP, PIAS1, ASB4, TRIM68, WDR59, FBXL3, MYLIP, BRWD1, CDCA3, RNF144A, TRAF6, RNF220, CUL3, ASB15, ASB6, DCAF13, TRIM25, TRIM33, TRIM46, ZFP91, DCAF16, ANAPC10, SOCS1, G2E3, PCGF1, FBXO46, SPSB2, TRIM22, PELI1, SOCS2, FBXO33, FBXL18, SMURF2, MSL2, HDAC4, HERC3, TRIM13, KLHL17, KCTD21, RNF170, TLE3, TRIM65, NFX1, TRIM24, FBXW5, KBTBD13, HLTF, GRWD1, HUWE1, SYVN1, MNAT1, RNF186, DCAF6, UBOX5, MYC, TRIM3, CBL, UBE2E3, FUS, RNF149, SMU1, NEDD4, FBXL7, SOCS5, RCHY1, FBXO31, WWP2, RBBP6, PCGF2, FBXO38, FBXO2, ASB9, ELOB, TRAF7, CUL5, CREBBP, PEX10, LRSAM1, ANAPC11, PIAS3, RNF213, DCUN1D2, MEX3C, RNF135, CADPS2, KLHL22, SKP2, ASB3, SH3RF1, SH3RF2, KCTD13, ELOC, NSMCE1, CISH, LNX1, TTC3, TRIM35, ASB2, RNF114, BRAP, ANAPC2, TRIM63, FBXW12, MID2, KLHL7, LRRC41, WSB2, RLIM, FBXO43, TRIM21, DCAF8, FBXO34, FBXO25, ANAPC4, SART1, ZNRF3, DCAF12, FBXL17, WDR5B, TRIM36, DTX4, RNF146, VPS41, TRAF3IP2, ZMIZ1, UBE3A, TRIM5, UBE3B, CDC26, ARIH1, RNF4, FBXL2, FBXW8, TNFAIP1, PWP1, SPSB4, TRIM47, RNF13, HECW2, RNF113B, FBXO15, TRIM28, RNF8, DDB2, CUL9, RBX1, RNF25, FBXO6, SOCS7, FBXW11, OSTM1, HECTD1, RACK1, PDE4D, FBXL8, BRCA1, RNF40, KDM2B, RNF168, CUL4B, TRIM56, RNF133, TRIM37, DCAF15, FBXO44, FBXW10, RNF123, TRIP12, UNKL, AHR, STUB1, DCUN1D1, RNF20, FBXL16, VHL, HERC1, FBXL20, UBE3C, FBXL4, KLHL13, ITCH, GNB2, CNOT4, RNFT1, KLHL9, BTRC, ZNRF2, TRIM45, HECTD2, DCAF17, PIAS2, POC1B, MAGEA6, KLHL20, CHFR, UCHL1, RNF115, HACE1, KLHL10, UBR7, CUL7, FBH1, RHOBTB1, SNRNP40, PELI2, FBXO3, FBXO36, TRAF3, ANAPC13, BFAR, PJA1, RNF180, BIRC3, ASB7, CDC20, KLHL2, CCNB1IP1, CBLL1, TRIM34, CUL2, TRIM62, RNF187, HERC2, RNF38, FBXL12, KLHL8, XIAP, CUL4A, TOPORS

Column: mmc2.xls-Table_S1-e3_genes
Caption: Transparent Methods. First, previously reported ESIs were collected as a positive reference dataset (PRD, **Table S1**)  Table S1. 1,806 Collected E3-Substrate Interactions, Related to Figure 1
Genes (290): FBXL5, KDM2B, BRCA1, RNF26, RNF182, ARIH2, BIRC7, RNF111, UBR5, TRIM26, KLHL8, ASB3, RNF4, DZIP3, RLIM, C10orf90, PIAS2, UHRF1, FBXO45, ZNRF1, NEURL2, MGRN1, BARD1, SOCS7, NHLRC1, TTC3, TOM1, RNF138, IRAK4, MALT1, LNX2, RAD18, CBLB, SOCS3, ASB4, ASB9, FBXO2, VPS18, RFWD3, HUWE1, RFPL4A, FBXW8, UBE3A, F12, WWP1, LRSAM1, TNFAIP1, HERC1, NEDD4, PRKN, FZR1, DDB1, FBXO21, TRIM65, KLHL20, SIAH2, RNF126, FBXO15, TRIM32, SHPRH, ING4, HECTD2, RNF20, FBXL15, CISH, UHRF2, ANAPC2, KLHL11, TRAF6, VHL, FBXL3, KLHL21, RNF180, MDM2, CBL, HERC5, MDM4, MAP3K1, TRIM23, TOPORS, CCNB1IP1, XIAP, MKRN1, PEX12, BIRC2, ERCC8, HECW1, MYLIP, RNF38, RNF2, RNF168, RNF40, CHFR, PJA2, TRIM17, BIRC6, FBXL7, NOSIP, FBXW10, RBCK1, LNX1, RNF13, DTX3L, RNF144B, FANCL, RNF115, MUL1, TRAF1, TRAF3, CDC20, FBXL22, RNF123, HERC2, ASB11, FBXW5, RNF43, FBXW12, FBXL19, RNF19A, TRIM2, TRIM13, UBR2, HACE1, RNF152, SOCS2, FBXO8, KCTD11, CBLC, FBXL17, RNF34, FBXO31, PPARA, TNFAIP3, RNF125, FBXO32, FBXO7, FBXW11, RFFL, TRIP12, DTL, FBXL2, TRIM25, FBH1, AMFR, RNF8, KCTD17, RNF31, TRIM71, FBXL18, CDCA3, PAXIP1, FBXO10, TRIM28, FBXL4, RHOBTB3, RNF146, E4F1, FAF2, PELI1, SH3RF1, PDLIM2, SMURF1, NEDD4L, TRAF4, NAT10, PDZRN3, ANAPC11, KLHL13, TRIM24, RNF139, MID1, RNF185, TRIM58, MYCBP2, TRAF2, COP1, TRIM31, SKP2, SIVA1, AMBRA1, ZSWIM2, FBXL14, ASB2, RNF19B, FBXW2, LHX1, HLTF, WWP2, ZFP91, UBE3C, SOCS5, TRAF3IP2, TRIM22, FBXO22, DET1, RNF220, FBXO33, RNF5, TRIM11, MSL2, RICTOR, RNF167, KLHL17, RNF144A, SOCS6, CNOT4, FBXO25, CBLL1, PIAS4, RNF216, RC3H1, TRIM33, KEAP1, PJA1, FBXO44, TRIM49, RNF41, KLHL22, TRIM63, OSTM1, STUB1, TRIM5, RBBP6, CDC34, UCHL1, ITCH, RNF181, RCHY1, FBXL12, KLHL9, SPSB2, CCNF, TRIM37, MIB1, MIB2, RNF135, BMI1, FBXO42, KLHL3, DYRK2, KLHL2, HECTD3, UBE4B, FBXO9, KLHL12, PELI3, PEX10, WSB1, MEX3B, ARIH1, FBXO4, SMURF2, BIRC3, TRIM62, TRIM39, DCAF1, FBXO6, PRC1, PRPF19, RAG1, PPARG, RNF6, TBL1X, BTRC, RNF14, SPOP, RNF128, TRIM56, SYVN1, ZC3HC1, GAN, BRAP, TRIM21, SIAH1, TRIM8, FBXO3, FBXO11, NEURL1B, UBR1, PCGF1, RNF11, SOCS1, IRAK1, FBXO40, FBXW7, KCTD13, DDB2, KLHL10, TRIM41, TRPC4AP

Column: mmc2.xls-Table_S1-sub_genes
Caption: Transparent Methods. First, previously reported ESIs were collected as a positive reference dataset (PRD, **Table S1**)  Table S1. 1,806 Collected E3-Substrate Interactions, Related to Figure 1
Genes (1064): RNF14, TRIP10, AURKA, FKBP3, TOPBP1, TP73, NPTXR, RIPK2, MAPT, MFN2, H2BC21, DTX1, NR2C2, TERF1, USP33, DDIT4, TIAM1, H2AX, EPHA8, MYCN, RNF2, PDX1, FAS, CLDN17, VAMP8, CHEK2, ISL1, MAP3K5, NGFR, CD40LG, KCNMB1, TBK1, PIAS2, SP1, HRAS, CEMIP2, NOD1, BRAP, TRIB3, ILRUN, PLCG1, AMBRA1, MACROH2A1, ALDH3A1, RAG1, ATP6V0C, UHRF1, MAP3K10, FGFR4, FBXL7, TP53BP2, MYL2, RANBP2, ATP5F1B, AURKB, SKP2, AXIN2, RNF114, PHB1, KIF22, PARP1, RBM15, STX8, NFE2, UBE2L3, VDAC1, IRF8, TAOK3, KCNA4, GATA4, CASP10, BCL6, TAB1, CDC20, MINDY3, BMAL1, CALCOCO1, PTEN, PLCE1, UTRN, DEK, CD83, RRM2B, H2AC12, ZFHX3, IMPACT, POLD4, ANKS4B, CENPI, SIRT3, SLC9A1, SGK1, LIMS1, SNCA, PPP1R12A, PGR, GADD45A, RNF11, ELF1, SUFU, SMAD4, BLZF1, SH3GLB1, PA2G4, TUBB, SKI, ATXN1, COMMD1, ACACA, MCM3, AP1G2, MAP3K11, APP, PDCD2, PIAS3, RAD23B, SQSTM1, SNAPIN, TOP2A, ID3, MAP4K5, E2F3, IFITM3, CARD9, PRDM1, SLC38A2, FASN, AIMP2, PRKCZ, RHOT1, SMAD7, PML, DUSP6, AXIN1, POU5F1, PQBP1, EPAS1, PRPF3, TCAP, COPE, NME2, ADRM1, GJA1, CCNE2, ENTR1, PIK3R1, GSK3B, SMURF1, PINK1, FZD5, IRF2, ULK1, HIP1, SMARCA4, ITGB1, PRKCG, RARA, UNC13A, AHSG, FOSL2, RNF43, TAL1, DDX24, MKKS, CHLSN, CHFR, TDG, PCLAF, ELF3, GHR, DHX33, FCGR2B, LIMK1, BAK1, PICK1, TELO2, NBN, COP1, CD74, CREM, IFIH1, SLC6A3, DAPK1, HDAC6, CUEDC1, FIS1, PBX1, SMN1, BRAT1, BAG1, REV1, PIK3R2, LDB2, DNMT1, IL2RG, PSMD4, TEK, WNK3, RPS27A, GRIK2, KMT2A, SNX9, FBXW11, UBE2D1, EPHB1, STK4, RAPSN, ATF4, NOS1, PPARGC1A, KAT2B, PALB2, SIM2, CRY1, CCND1, SNAI2, LILRB1, GNAI3, DVL1, LATS1, CPSF6, PTPRA, SREBF1, CTNNB1, PPP2CA, ANXA1, NCOA3, CDKN1A, DLC1, CD86, TTYH2, NEK2, FHL2, CYLD, GFI1, FBXO5, AIF1, PER2, IGFBP2, H2AC4, BBS2, BTG2, FOXP3, N4BP1, RUSC1, TP63, MAP3K9, TNNI3, PDCD4, TINF2, AKT1, PRLR, KDM4A, DCTN1, ZC3HC1, CREBZF, TNNC1, AKT2, PRKAR1A, CBLB, RNF4, POLR2H, RUNX2, IRS1, BTK, TPM4, INPPL1, WNK4, TCF3, POLB, KAT2A, TBCB, MET, PVR, BRMS1, TLN1, H2BC11, PCYT1A, RNF41, ATF3, EGFR, RRAGA, UBE2G1, GLI1, H2AC1, HTT, RPA2, FRS2, PER1, UCHL5, EPOR, CCNA2, ELL2, MCM7, CBL, SIRPA, DVL2, CSNK2A2, MDM4, SLC1A3, LCMT2, CD5, XPC, UBXN6, SOCS3, NLRP3, KRR1, TXNIP, S100P, PCK1, FZR1, SASS6, FILIP1, TAB2, SCN9A, STAP2, CEP290, OTUD6B, MAP3K2, H2BC1, CASP7, RNF220, STUB1, APBB1, FAF2, SERPINA1, TRPV4, GGA3, SEC31B, NDFIP1, BORA, ANKRD50, GRK3, IRS2, SMARCE1, RHOB, KCNA3, CDKN2A, FGD1, NOS2, RIOK3, DLL1, LEF1, RND3, MAPK11, GCM1, RASSF1, PGAM5, H2AC11, USP5, ICOS, TP53BP1, NOTCH1, PCSK9, UBQLN2, TNK2, ADRB2, TBC1D4, NFATC2, BRAF, NPM1, SPN, ZFAND5, H4C6, THRA, ERN1, CASC3, LIN28B, GMNN, MARK2, NR1I2, LDB1, FES, SOX6, MALT1, TNRC6A, NFKBIA, SPART, MAPRE3, SCNN1A, ING2, XRCC5, SMARCB1, CDC25B, NCSTN, MYLIP, PAX6, ANXA6, RAG2, RRM2, H2AC18, RAD51, XAF1, PPARG, BCL2, BCR, BACE1, AIFM1, PHF8, KDR, HDAC2, HLTF, CDC25A, TFRC, ARHGDIB, PRKN, EIF3F, ETS1, SOCS1, FN1, MUTYH, UCHL1, SNUPN, NOL3, HAND1, BIRC6, ING3, NFKB2, RAC1, PTPRF, STAMBPL1, HSF1, MYBPC2, HIPK2, BIRC5, AR, ESR2, ID2, SMAD6, GORAB, MXD1, PRKCI, ELAVL1, CENPF, USP47, EPM2A, FANCM, PDE4D, TLR9, DPM1, UBL4A, SMAD3, MAPK3, DOK1, SOD1, RNF115, EPO, UBQLN1, TRIM31, TUBA1B, MTA1, JUNB, PSMD9, RPA1, GRK2, NKX2-5, KATNA1, AHR, FLNA, FGFR1, DCC, ABL1, STAT1, PPP2R1A, MCF2, NR3C1, ARHGEF11, CORO7, PCNA, CD4, ANLN, XIAP, RPL26, PRKCB, GDF15, MED15, GLI3, MAP2K4, LAPTM5, TLR4, TOMM20, CAV1, CCP110, JAK1, MYL11, PRKDC, KAT5, MIS18A, TRIM5, THOC1, SH3KBP1, HLA-DRB1, BLK, IL22RA1, LRRK2, IRF3, ZFP42, SNAI1, CRLS1, KHDRBS3, CKMT1A, HUWE1, EPN1, PRR5L, TWIST1, NF1, INSIG1, AKT3, NAB2, MYB, SLAIN2, PDCD6IP, CEBPD, PKD2, FANCD2, IGBP1, CKMT1B, WWTR1, POLH, NFATC1, FLNC, TRAF4, NOTCH3, DYNC1I1, CASP8, COPS5, H3C1, PRKCA, ACACB, NEUROD2, FLT1, PTP4A3, DUSP14, SIGLEC7, RUNX1, NFKBIE, PELI1, SMURF2, EIF5A, FGFR2, CDK9, FBXL12, NTRK1, MTOR, PTPA, PDGFRB, KLF10, CRKL, MSN, EGLN1, NFKB1, TERT, EPHA1, TAB3, NQO1, SPRED2, DLG4, MLANA, PTPN5, TP53, NEDD9, IFNGR1, HLA-DRA, ATCAY, CLU, RNF216, RNF138, TBC1D3, KLF2, MTMR4, PEF1, FOXO1, USP4, GNL3, TLE3, RFC2, SRPRB, MEFV, BMI1, SAV1, HIF3A, TCHP, RHO, DVL3, FGF12, TICAM1, CHEK1, SREBF2, USP30, PACS2, PDGFRA, PHLPP1, APPL1, APOB, TRIM17, CEP68, FGD3, RIPK4, JAK2, WWP1, BST2, FLNB, IL10RA, SP100, TLE5, TRAF6, CASP3, NUMB, ETV4, RIGI, SCNN1G, MYOG, TRAF1, SPRY2, ARPC5, JAK3, LCK, FCRL2, CFLAR, UBAC1, CREB3L2, JKAMP, MAGED1, IRF1, NEFL, FCGR2A, PTPRJ, GORASP1, PSEN1, TTI1, IKBKB, PTTG1, IRAK1, PLXNC1, MCM10, MYL1, HDAC1, CASR, BACH1, TFAP4, PAIP1, KIT, ELOF1, IL6ST, BID, CCND2, SCN5A, MYOCD, PCM1, KCNJ1, MPL, TK1, GIPR, EPHA2, XRCC1, H2AC20, EBNA1BP2, PADI4, HIF1A, DAXX, UNG, RAF1, CCDC6, ERG, FANCI, EIF4E2, NR0B1, ESR1, SIN3B, POLG, ERBB2, HIF1AN, RFFL, GOPC, PLK4, GJB2, SMAD5, FYN, NEDD4L, MAVS, PGAM2, HMGCR, ZBTB17, MED13L, TLE4, SCN8A, CD3D, SFN, SIRT6, PTPN3, EZH2, FBH1, IFNAR1, USP20, BAX, F2RL1, NFE2L2, AKAP1, SPAAR, BCL2L11, ACTA1, HNRNPD, CSF1R, RRM1, H4C1, ATRN, SLC67A1, IKBKG, CEBPA, ARF6, RAD23A, IRF7, DAB1, TRIM32, RALBP1, MAP3K14, STK36, ARRB2, TRIM21, DIABLO, LDLR, KCNH2, NFKBIB, KIF15, SCNN1B, CNOT4, RNF8, BUB1B, HECW2, TRIB2, PARD6A, TUBG1, EGLN3, CFTR, EPS8, CAMK1, STX1A, USP37, AICDA, DLL4, SCRIB, EPS15, EID1, ERCC6, ABCB1, MYBL2, TRAF2, PIK3CG, MED13, CREBBP, RIPK1, TRAF3, SPDYA, LGMN, SLC1A1, TOM1L2, MYC, CKB, ZIC2, ATXN3, ITK, TRAF3IP2, GLI2, TNKS2, TOB1, TOM1, RCAN1, SYT11, AKAP8L, CREB3L1, RBCK1, STAT5A, CIP2A, CAND2, DTL, MAP3K3, NCOR1, APEX1, CCNB1IP1, ERBB3, SCN10A, DEPTOR, C9orf78, HTR2B, MUC1, AQP2, SNCAIP, TCF7L2, PICALM, DCX, TGIF1, ABI2, RABEP2, DTNBP1, PARK7, CDK1, ARHGDIA, ZBTB38, MRPS7, ITGA2B, APOBEC3G, ANKRD13A, PEX5, NAE1, ORC1, MOAP1, SMAD2, H2BC3, WEE1, RELA, MAD1L1, IKBKE, ARC, PLK1, CCND3, H3-4, H3C14, S100A2, HEXIM1, FLT3, DLL3, HIBADH, KLF5, HSP90AA1, FEZ1, KRT36, REST, PBK, CRY2, IL1RAP, IGF1R, IL33R, DLG1, FOXO4, CDKN1B, IREB2, SYVN1, LRP8, MAPK1, BNIP1, CSF3R, PSMA7, AFF1, SOX9, CCDC69, ODF2, TLE2, MAP3K12, SLAMF1, UBE2V1, FGFR3, NF2, XRCC6, TSG101, FGR, MAP4K1, NR1H3, NEDD4, RIPK3, MAP3K7, BAIAP2L1, SLC11A2, SRP9, PRDX1, BCL10, MIB1, JMY, LYN, DYNC1LI2, CD82, DHFR, RYBP, PPP2CB, SYP, SEC31A, RHOA, CPEB1, POLR2G, JUN, MUSK, NRF1, TTN, CCT4, CACYBP, SKIL, TRIOBP, DRD4, TANK, ITGA5, HSPA8, ANKRD13D, MDM2, PIAS4, GUCY1A2, CDC6, PAX7, ERBB4, NKX3-1, MYOD1, SCN2A, UCKL1, DNM1L, PRM2, KLF13, ZNF746, ACTN2, HLA-DQA1, RAPGEF2, SYK, GRIN1, CDKN1C, FOXO3, AGL, ID1, BRCA2, PRR16, HSPA4, TNNI1, ARPC3, H1-5, YBX1, USP1, STAMBP, RB1, NUDT16L1, RBBP8, DCPS, VAV1, SAMHD1, PFKFB3, RAP1B, HLA-DQB1, TNKS, MATK, TERF2, SMAD1, PAWR, ASCC2, BIRC3, PAIP2, TSC2, PSPC1, HSD17B10, PCNP, POU2AF1, HGS, SCN3A, LRIG1, PRKAR2A, CDT1, TRIM25, LPCAT1, CSNK1D, MST1R, EGR2, CLSPN, OPTN, DLGAP5, ALK, CCNE1, XPA, SUMO2, SIPA1L1, SOX2, ICAM1, YY1, CASP9, TNFAIP3, PBXIP1, PKD1, CBX5, PIAS1, AMFR, BTRC, UBE2K, TRIM22, RUNX3, H2AC21, VCP, KDM5C, MCL1, CSE1L, MAP1S, SMARCD1, WNK1, TGFBR1, SIPA1L2, GRM5, JAG1, HOMER2, SORBS2, USP18, RBL2, CTTN, E2F1, CYP3A4, CRTC2, CCNB1, MUL1, POLR2A, RNF13, PXN, SLC14A2, ARX, TNIP2, STMN1, SCYL1, MYCBPAP, DYRK2, ITCH, TRIM37, CDH1, ARF1, STAT5B, YAP1, BHLHE40, KCNJ2, CEP131, BRCA1, BTG1, SRC, PLK2, KMT5A, RPN1, IER3, H1-1, KPNA1, PAX3, RNF7, H2AZ1, WWP2, TNIK, MFN1, CXCR4, NDFIP2, PJA2, DLK1, CDC14A, DIO2, PPP1R3C, GMEB1, CLCN5, BIRC2, MAP1B, DUSP1, STAR, WBP2, HERPUD1, SMG5, CCS, BECN1, CKM, FOS, STING1, ZSWIM2, ELF4, BLM, TNFRSF1B, ARRB1, MYD88, GPR37, HLA-DRB5, TLE1, EEF2K

Column: mmc3.xlsx-Table_S2-E3
Caption: S1, whereas three negative reference datasets (NRDs) covering randomly combined E3s and proteins (“E3-random,” **Table S2**)  Table S2. 10,000 Pairs of E3-Random Protein, Related to Figure 1
Genes (344): ATG16L1, RBBP4, CBX4, WDR12, HERC6, CADPS2, RBX1, NUP43, SNRNP40, KEAP1, DCAF15, STC1, UBR3, NOSIP, GAN, WDR5, FBXO7, CBL, RNF123, DCAF5, PWP1, HUWE1, CUL9, DTL, FBH1, PDZRN3, NACC1, PRC1, RCHY1, FBXW11, FBXW5, ZMIZ1, MIB1, RNF168, UBR2, SH3RF1, HERC1, FEM1B, RNF213, KAT2B, RNF113A, WDR5B, TRAF7, RBBP7, RNF114, MEX3C, FBXO11, HERC3, RNF169, POC1B, RHOBTB3, TLE3, IRAK4, TRAF3, UNKL, TMF1, COP1, AURKA, ASB1, MIB2, PIAS2, IRF2BP1, HECTD3, RC3H1, RNF220, PHIP, CORO7, TRIM26, ELOC, UBE3C, PAFAH1B1, TRIM34, TRAF2, PEX12, KLHL12, ANAPC4, MNAT1, HDAC4, PJA1, MALT1, STUB1, UBE2E3, PELI1, KCMF1, ANAPC5, RNF7, BRWD1, RNF185, HERC2, ASB7, DCUN1D1, BIRC3, UHRF2, TRIM36, TRPC4AP, WSB2, TRIM5, UBR5, TRIM28, MAP3K1, LNX1, CBLC, RNF5, TLE2, SIAH2, ANAPC2, HERC5, KATNB1, TRIM13, NFX1, CDC20, RNF40, PDE4D, ERCC8, DDB2, CUL4A, VHL, ANAPC13, AMBRA1, FBXO4, CIAO1, UBE4B, ARIH1, CBLL1, BIRC2, WWP1, RING1, SYVN1, TRIM21, ELOB, IRAK1, DCAF7, PJA2, CUL1, HECW2, TNFAIP3, ABTB1, CUL5, TRIM24, HECTD1, CBLB, NSMCE1, SIAH1, RNF181, FBXO3, FUS, DTX2, TRIM47, ARIH2, WDR76, CDC27, RBBP6, TRIM22, MSL2, FBXO6, UBOX5, WDR26, MED8, DCAF11, XIAP, FBXO33, FBXW2, E4F1, TRIM32, SKIC8, TOPORS, UBR7, RNF126, TRIM2, HLTF, TRIM9, ZNRF2, RNF146, FBXO22, KLHL22, TRIM37, MDM2, AMFR, DDB1, TRIM27, ANAPC1, UCHL1, SART1, WDR82, MKRN1, TTC3, CUL2, DCAF12, RNF149, TBL1X, WWP2, HACE1, DCUN1D3, GRWD1, WDTC1, EED, RACK1, TRIM65, ANAPC10, UBE3A, NEDD4, BRCA1, PEX10, PIAS1, RICTOR, NLE1, UBR1, BARD1, RNF11, FBXO44, UBE4A, RNF139, RCBTB1, RAD18, CNOT4, MGRN1, TLE1, TRIM56, RBBP5, ASB6, OSTM1, TRIM62, KCTD21, PPIL2, RNF2, RBCK1, CRBN, FBXO2, WDR53, TRAF6, PCGF1, PDLIM2, AHR, ASB3, SMURF2, TRIM25, KLHL9, TRIM33, RFWD3, SPOP, DCAF13, ZFP91, RNF6, WDR59, ITCH, MID2, VPS41, BRAP, ANAPC11, MYCBP2, FBXO45, DZIP3, RWDD3, CDC26, ASB9, PRPF19, TRIM11, SMU1, ZNRF1, RANBP2, GNB2, RNF216, DCAF6, PCGF2, SMURF1, EP300, CHFR, MDM4, RNF34, SOCS6, PIAS3, RNFT1, PIAS4, ANAPC7, CDC23, RNF115, ARNT, RNF14, CDCA3, KLHL20, RNF121, RNF4, CREBBP, TNFAIP1, RLIM, TRIP12, MYC, RNF41, DTX3, LRRC41, DTX3L, HOXB4, UBR4, FZR1, CUL7, CUL3, MKRN2, KLHL7, TRIM4, UBAC1, ZMIZ2, RNF20, RNF13, UHRF1, TRAF3IP2, RFFL, LRSAM1, TRIM41, TRIM68, DCAF1, KLHL8, RAB40C, TRIM8, RMND5B, TRIM38, TRIM3, PML, HERC4, ZC3HC1, TBL1XR1, RNF31, RNF138, RNF170, RNF167, DCAF16, KCTD5, NSMCE2, TRAF5, UBE3B, DCAF8, FBXO42, RNF187, MID1, CDC16, RNF135, SHPRH, FBXW8, VPS18, KCTD6, NEDD4L, DCAF10, WSB1, CUL4B, RNF25

Column: mmc8.xlsx-Table_S8-e3_genes
Caption: 57 were predicted (19 of them have been reported or examined in previous literatures, **Table S8**)  Table S8. Information About the High-Confidence ESIs with Cancer-Related Genes as Substrates, Related to Figure 7
Genes (36): RANBP2, BIRC2, SOCS5, FZR1, RAD18, VHL, CBL, SOCS3, PIAS1, BIRC3, MIB2, TRAF6, BRCA1, BARD1, FBXW11, XIAP, RNF126, TRAF2, SOCS1, STUB1, HLTF, MDM2, ITCH, RNF187, DCAF1, KLHL8, NEDD4, RBBP4, SMURF2, PML, CDC20, HUWE1, HERC2, KAT2B, TRIP12, TNFAIP3

Column: mmc8.xlsx-Table_S8-cosmic_genes
Genes (44): WWTR1, MDM4, RARA, CTNNB1, CDK4, TP53, ABL1, ERBB4, MDM2, ATM, CDK6, PTEN, BUB1B, BCL10, USP8, BLM, STAT3, CDKN1B, BTK, CLTC, SMAD4, NOTCH1, CHEK2, BRCA1, CDH1, PML, KIT, RB1, BCL3, BCR, BIRC3, IKBKB, SMAD2, MET, JAK2, SDHA, SMAD3, ATR, CASP8, PDGFRA, DDX5, DDB2, AKT2, AKT1
